Paper: PMC8042271 (part 5 of 8)
Source: Rummagene, which extracts columns of genes from supplementary tables. Genes are given as human symbols even where the study used another organism, and not in the table's order.

Column: Table_1.xlsx-Basal_IPFvSSC-Unnamed_0
Caption: Click here for additional data file
Genes (2401): AAAS AACS AADAC AARS1 ABCA1 ABCC1 ABCC3 ABCD3 ABCE1 ABCF3 ABCG1 ABHD17C ABHD3 ABHD5 ABI1 ABI3BP ABL2 ABLIM1 ABR ABRAXAS1 ACACA ACAD9 ACADM ACADS ACAP3 ACIN1 ACLY ACOT13 ACSF2 ACSM3 ACTG1 ACTR1A ACTR2 ACVR1B ADAM10 ADAM28 ADCY9 ADD1 ADD3 ADGRA3 ADGRE5 ADGRF5 ADGRG1 ADGRG6 ADGRL2 ADH7 ADISSP ADM ADNP ADPGK ADRB2 ADSL AEBP2 AFDN AFTPH AGO1 AGPAT1 AGPS AHCTF1 AHCYL2 AHSA1 AIMP2 AJUBA AKAP10 AKAP11 AKAP12 AKAP13 AKAP17A AKT1S1 AKTIP ALCAM ALDH1A3 ALDH3A1 ALDOA ALG2 ALKBH3 AMD1 AMFR ANAPC10 ANGEL2 ANKFY1 ANKLE2 ANKRA2 ANKRD10 ANKRD13D ANKRD29 ANKRD36C ANKRD37 ANKRD40 ANKRD54 ANKRD9 ANKS3 ANOS1 ANP32E ANXA8 ANXA8L1 AOPEP AP1B1 AP1G2 AP2A1 AP2A2 AP2B1 AP3S1 AP4S1 APBB1 APCDD1 APEH API5 APOBEC3C APOC1 APOL6 APOO APPBP2 AQP3 AQR ARAP2 ARB2A ARC ARHGAP1 ARHGAP18 ARHGAP29 ARHGAP32 ARHGAP44 ARHGDIB ARHGEF1 ARHGEF19 ARHGEF3 ARHGEF37 ARHGEF7 ARID5A ARID5B ARIH1 ARL14EP ARMCX6 ARNT ARPC5 ARSG ARSJ ASB2 ASCC1 ASCC2 ASF1A ASS1 ASXL2 ATAD2 ATAD2B ATF4 ATF5 ATF7IP2 ATG2A ATIC ATL2 ATMIN ATN1 ATOSA ATP11B ATP12A ATP6V1B2 ATP6V1C1 ATP6V1H ATPAF2 ATRN ATXN7L3B AUH AUTS2 AXIN1 AZIN1 B3GALT4 B3GAT2 B3GNT2 B3GNT7 B4GALT1 B9D2 BABAM2 BAG5 BAK1 BATF BAZ1A BAZ2B BBC3 BCAR1 BCAS4 BCL10 BCL11A BCR BCS1L BDP1 BECN1 BEND5 BEX5 BFAR BHLHE41 BICD1 BID BIN3 BIRC2 BIRC3 BIRC6 BLOC1S6 BLTP1 BLTP2 BLZF1 BMP7 BMPR1B BMPR2 BMS1 BNIP3 BORCS7 BORCS8 BPIFB1 BRAF BRI3 BRWD1 BRWD3 BST2 BTAF1 BTBD1 BTBD2 BTBD6 BTG1 BTG2 BUB3 BZW2 C11orf68 C11orf96 C12orf76 C14orf119 C16orf89 C17orf58 C19orf25 C19orf33 C1GALT1 C1GALT1C1 C1QA C1QB C1R C1orf122 C1orf21 C1orf56 C2orf68 C2orf76 C3 C3orf52 C6orf141 C8orf33 C8orf82 CA12 CA8 CAB39 CADM1 CAMSAP1 CAMSAP2 CAND1 CANT1 CANX CAP1 CAPN12 CAPN7 CAPN8 CAPRIN1 CAPZA1 CARD10 CARD19 CARM1 CARS1 CARS2 CASD1 CASK CASP1 CASP2 CASP3 CASP7 CBLC CBR1 CBX1 CBX6 CCDC127 CCDC167 CCDC22 CCDC32 CCDC50 CCDC6 CCDC60 CCDC74A CCDC8 CCDC93 CCDC97 CCL18 CCL2 CCM2 CCN1 CCN2 CCNDBP1 CCNG2 CCNL2 CCNT1 CCNT2 CCNYL1 CCPG1 CD164 CD320 CD74 CD9 CDC34 CDC40 CDC42BPB CDC42EP1 CDC42EP3 CDC42EP5 CDC42SE1 CDC50B CDC5L CDC73 CDCA4 CDK11A CDK11B CDK16 CDK18 CDK2AP2 CDK5 CDK5RAP2 CDK5RAP3 CDK7 CDKN2B CDKN2D CEACAM1 CEACAM6 CEBPA CEBPB CEBPD CEBPG CELSR1 CELSR2 CEMIP2 CENPB CENPH CENPX CEP104 CEP15 CEP290 CEP350 CEP70 CEP78 CEPT1 CERK CERS4 CES1 CES2 CFAP144 CFAP20 CFAP36 CFAP410 CFL2 CGGBP1 CHCHD3 CHCHD4 CHD8 CHEK2 CHERP CHIC2 CHKA CHLSN CHPF CHST12 CHST14 CHST9 CIAO2A CIAPIN1 CIBAR1 CIC CILK1 CIMAP1B CIMAP3 CIMIP1 CINP CIRBP CISH CKAP2 CKAP4 CKAP5 CKMT1B CKS2 CLASP2 CLCA2 CLCN3 CLDN1 CLDN10 CLDN12 CLIP4 CLK3 CLK4 CLN8 CLPP CLPX CLYBL CMAS CMIP CMYA5 CNFN CNIH4 CNKSR1 CNOT12 CNOT3 CNOT6 CNOT9 CNPY3 COA5 COA6 COBL COL4A5 COL6A1 COL7A1 COL9A2 COMMD10 COMMD2 COMMD3 COMMD4 COMMD5 COP1 COPG2 COPRS COPS7A COQ2 COQ5 COQ7 COQ8A CORO1C COX15 CP CPEB2 CPLANE1 CPNE2 CPNE3 CPNE8 CPSF1 CPSF2 CPSF6 CPTP CRACR2B CRBN CREB3L4 CREB5 CREBBP CREBL2 CREM CRIM1 CRIP1 CRIP2 CRLF1 CRTC2 CRYBG1 CRYBG3 CRYM CSF1 CSNK1G3 CSNK2A2 CSPP1 CSTA CSTF3 CTDSPL CTNNAL1 CTNNB1 CTR9 CTSC CTSF CTSH CTSS CTSZ CTTN CTTNBP2NL CUEDC1 CUL3 CUL4A CUX1 CXCL1 CXCL14 CXCL3 CXCL6 CYBC1 CYFIP2 CYP1B1 CYP20A1 CYP24A1 CYP4B1 DAAM1 DAG1 DAPL1 DAZAP1 DBP DBT DCAF1 DCAF12 DCAF5 DCK DCLRE1C DCN DCPH1 DCTD DCTN1 DCTN2 DCUN1D3 DCXR DDA1 DDAH1 DDHD2 DDI2 DDIT3 DDX11 DDX19A DDX19B DDX24 DDX39B DDX3X DDX3Y DDX41 DDX42 DDX49 DEDD2 DEF6 DEFB1 DEGS2 DELE1 DENND10 DENND2C DENND4C DENND6A DENR DERA DESI1 DESI2 DEXI DGAT1 DGKH DGLUCY DHRS4 DHRS4L2 DHRSX DHTKD1 DHX32 DICER1 DIP2B DIPK2A DLC1 DLST DMAC1 DMAP1 DMD DMWD DMXL1 DNAAF2 DNAAF9 DNAJA1 DNAJB1 DNAJC10 DNAJC17 DNAJC18 DNAL1 DNAL4 DNALI1 DNASE1L1 DNM2 DNMT3A DNPH1 DOCK5 DPAGT1 DPH6 DPM3 DPP4 DPYD DPYSL3 DRC8 DRG1 DRG2 DSG3 DSP DSTYK DTNB DTX3L DTYMK DUOX1 DUOXA1 DUS1L DUSP12 DUSP2 DUSP22 DUSP23 DUSP3 DUSP5 DUSP6 DUSP7 DYM DYNC1I2 DYNC2H1 DYNC2I2 E2F4 E2F6 EAPP EBAG9 EBNA1BP2 ECHDC3 EDEM1 EDEM2 EDEM3 EDN1 EDN2 EED EEF2K EEIG1 EFHD2 EFNB2 EFS EGLN1 EHBP1 EHD2 EIF2AK4 EIF2B4 EIF2S3 EIF4A3 EIF4E EIF5A ELAC2 ELAVL1 ELF2 ELK1 ELMOD3 ELP5 EMB EML3 EML4 ENDOV ENOSF1 ENTPD4 ENTPD6 EOGT EP400 EPB41L1 EPB41L4A EPRS1 EPS15 EPS15L1 EPS8L1 EPS8L2 ERAP2 ERBIN ERC1 EREG ERGIC1 ERN1 ERRFI1 ERV3-1 ESRP2 ESS2 ESYT2 ETFA ETFDH ETFRF1 ETHE1 ETV3 EVA1B EVA1C EWSR1 EXOC1 EXOC5 EXOC7 EXOSC10 EXPH5 EYA1 EYA3 F2RL1 FA2H FAAP20 FABP4 FADS3 FAF2 FAH FAM110C FAM111A FAM13B FAM161A FAM174C FAM181A FAM184A FAM20A FAM219B FAM234A FAM241B FAM43A FAM50B FAM76B FAM89B FAR1 FARSA FASTK FASTKD2 FBH1 FBXL12 FBXL15 FBXL5 FBXO32 FBXO4 FBXO42 FBXO8 FCER1G FEM1A FEM1B FEM1C FER FERMT1 FEZ1 FGFR1 FHIT FHL1 FHL3 FILIP1 FKBP15 FKBP1B FKBP4 FKBP9 FLAD1 FLCN FLII FMNL2 FMO2 FMR1 FN1 FNBP4 FNIP1 FOXA1 FOXA2 FOXC1 FOXJ2 FOXJ3 FOXK1 FOXK2 FOXN3 FOXQ1 FPGS FRAT2 FRS2 FRYL FSCN1 FST FSTL3 FTSJ1 FTSJ3 FURIN FUT8 FXN FXR2 FZD5 FZD6 G0S2 G6PD GABRE GADD45G GALK2 GALNT18 GALNT2 GALNT3 GALNT5 GATA6 GATAD2B GATC GATD3 GBA2 GBP1 GBP2 GBP4 GCFC2 GCHFR GCLM GEM GGA1 GGA2 GGCT GHDC GID8 GIGYF1 GIT2 GK5 GLA GLIPR2 GLMP GLOD4 GLRX GLRX5 GMPPA GNAI2 GNG12 GNL2 GNPAT GNPDA1 GNS GOLGA8A GOLGA8B GOPC GOT1 GPAA1 GPANK1 GPAT4 GPATCH2L GPBP1 GPC3 GPN1 GPN2 GPR137B GPX2 GPX3 GRAMD1A GRAMD2B GRHL1 GRHL2 GRSF1 GSAP GSK3A GSS GSTA1 GSTA4 GSTM3 GSTP1 GSTT2B GTF2B GTF2H3 GTF2I GTF3C6 GTPBP1 GTPBP3 GTPBP6 GULP1 H1-0 H1-10 H2AC25 H2AC6 H2AX H2AZ2 H2BC5 H4C3 HACL2 HAPLN3 HAS3 HAT1 HBB HCFC1 HDAC1 HDAC5 HDAC6 HDDC3 HDGF HDHD5 HEG1 HERC1 HES1 HEXD HHAT HIBADH HIF1A HIF1AN HILPDA HIP1R HIPK1 HIPK2 HK1 HLA-B HLA-DMA HLA-DPA1 HLA-DPB1 HLA-DQB1 HLA-DRA HLA-DRB5 HLTF HMBOX1 HNRNPA1L3 HNRNPH1 HNRNPH2 HNRNPLL HNRNPU HOMER1 HOMER2 HOMER3 HOOK2 HOPX HP1BP3 HPRT1 HPS1 HPS4 HSF2 HSP90AA1 HSPA1A HSPA4L HTRA2 HYCC2 IARS2 IBTK ICA1 ICMT ID2 ID3 IDUA IER2 IER5 IFFO2 IFI27 IFITM2 IFT46 IFT54 IFT74 IFTAP IGF1R IGF2R IGFBP2 IGFBP6 IKBKB IKZF2 IKZF5 IL20RA IL32 IL6ST ILDR1 ILRUN IMP4 IMPDH1 INAVA ING3 INKA1 INO80D INPP4B INPP5D INPPL1 INSIG1 INSR INTS15 IPO7 IPO8 IRAK1 IRAK4 IREB2 IRF1 IRF2 IRF2BP1 IRF2BP2 IRF2BPL IRF7 IRF9 IRS1 ISG20L2 IST1 ISYNA1 ITCH ITFG1 ITGA10 ITGA2 ITGAV ITGB1BP1 ITGB3BP ITGB8 ITPRIP IVNS1ABP JADE1 JAG1 JAK1 JKAMP JMJD1C JPT1 KANK1 KANK2 KANSL2 KAT2A KAT7 KATNA1 KCNS3 KCTD11 KCTD12 KCTD3 KCTD9 KDM3A KDM3B KDM4B KDM5C KDM5D KHNYN KIAA0040 KIAA1217 KIAA1671 KIDINS220 KIF13B KIF16B KIF2A KIF3B KIFAP3 KIFC3 KITLG KLC1 KLC3 KLF10 KLF13 KLF16 KLF2 KLHDC10 KLHDC9 KLHL2 KLHL20 KLHL36 KLHL7 KLK10 KMT2A KMT2B KMT5B KPNA2 KPNA5 KRABD5 KRI1 KRT13 KRT14 KRT23 KRT6A KXD1 KYAT3 LAMB2 LAMP2 LAMTOR3 LARP1B LARP4 LARS1 LAS1L LATS1 LBR LCN2 LCORL LDLRAP1 LEAP2 LEMD2 LEMD3 LEPROT LGALS7 LGALS7B LGR4 LHX6 LIMCH1 LLGL2 LLPH LMNB2 LMO7 LMTK3 LNPEP LNPK LNX1 LPAR1 LPAR6 LPCAT2 LPGAT1 LPIN2 LRATD2 LRBA LRCH3 LRG1 LRP1 LRP11 LRPPRC LRRC23 LRRC28 LRRC57 LRRC58 LRRC59 LRRC61 LRRC75A LRRC75B LSM12 LSM14A LTC4S LTN1 LUC7L2 LY6D LYN LYPD3 LYRM2 LYRM7 LYZ LZTS2 MACF1 MACROH2A1 MAD2L1BP MAGEH1 MAGI1 MALL MALSU1 MAML2 MAN1A1 MAN1A2 MAN1B1 MAN2A1 MANBA MANF MANSC1 MAP1LC3B MAP2K4 MAP3K1 MAP3K11 MAP3K4 MAP3K7 MAP3K8 MAP4K3 MAP4K5 MAP9 MAPK1 MAPKAPK2 MAPKAPK5 MAPKBP1 MARCKS MARCKSL1 MARF1 MARVELD2 MARVELD3 MBD6 MBOAT2 MCCC1 MCL1 MCRIP2 ME2 MECOM MECR MED1 MED14 MED24 MED27 MED31 MED8 MEGF9 MEN1 METTL15 METTL25B METTL26 METTL2B MFAP1 MFHAS1 MFN1 MFN2 MFSD2A MFSD6 MGA MGAT4B MGLL MGMT MGP MIA2 MIB1 MICAL2 MICU2 MICU3 MIF MIGA1 MIMS1 MISP MITD1 MITF MIX23 MKLN1 MKRN2 MLH3 MLLT10 MLLT6 MMAB MMGT1 MMP13 MMP14 MMP2 MMP28 MMS19 MMUT MNT MOAP1 MOB1A MOB4 MOGS MON2 MORC3 MOV10 MPC2 MPHOSPH8 MPP7 MPRIP MPZL3 MR1 MRC2 MRM2 MRPL10 MRPL15 MRPL16 MRPL17 MRPL19 MRPL2 MRPL23 MRPL35 MRPL36 MRPL39 MRPS17 MRPS18B MRPS23 MRPS34 MRPS35 MRPS6 MRPS9 MRTFB MSMB MSN MT-ND4L MT-ND6 MT1E MT2A MTA1 MTERF2 MTERF3 MTFMT MTLN MTMR3 MTPAP MTR MTSS1 MTURN MUC20 MUL1 MVP MX1 MX2 MXRA7 MYCBP MYH10 MYLIP MYNN MYO5A MYO5C MYO9B MYOF MYPOP MYSM1 NAA30 NAA35 NAA50 NAB1 NACA2 NAE1 NAGA NANS NAPRT NAPSA NAV2 NBAS NBEAL1 NBR1 NCBP3 NCOA2 NCOA4 NCS1 NCSTN NDRG3 NDST1 NDUFA12 NDUFA6 NDUFAF1 NDUFAF4 NDUFAF8 NDUFS2 NECAB3 NEK7 NELFB NF2 NFATC1 NFIL3 NFIX NFKBIB NFKBIL1 NFKBIZ NFRKB NFS1 NGFR NHERF2 NHLRC2 NHLRC3 NHS NHSL1 NHSL2 NHSL3 NICOL1 NINJ2 NIPAL3 NIPSNAP1 NISCH NKIRAS2 NMB NME2 NME4 NME6 NME7 NMRAL1 NNMT NNT NOL11 NOM1 NOP16 NOP56 NOTCH3 NOTCH4 NPLOC4 NPTN NR1D1 NR1D2 NR6A1 NRAS NSMCE4A NSUN2 NSUN5 NSUN6 NT5DC2 NTAQ1 NTF4 NUAK1 NUCB1 NUDT1 NUDT16L1 NUMB NUP107 NUP160 NUP35 NUP50 NUP62 NUP98 NVL OAF OCIAD1 ODC1 OGA OGFR OGFRL1 OGT OPA1 OPA3 ORAI1 ORC4 ORMDL2 OSBPL10 OSER1 OTUB1 OTUD5 OTUD7B OTULIN OTULINL OVOL2 OXCT1 OXSR1 P4HA1 PABIR2 PACSIN3 PAFAH1B1 PAG1 PAK1 PAK1IP1 PAK4 PAK6 PALS1 PARD3 PARD6G PARM1 PARP10 PARP14 PARP6 PATZ1 PBRM1 PBX1 PCCB PCF11 PCK2 PCLO PCM1 PCP4L1 PDCD7 PDGFA PDHX PDK2 PDP1 PDS5A PDS5B PDZD11 PDZK1IP1 PEF1 PEMT PER3 PEX1 PEX11B PEX16 PEX2 PEX39 PEX6 PEX7 PFKL PFKM PFN2 PGAP6 PGF PGGHG PGM2 PGPEP1 PGS1 PHACTR2 PHB2 PHC2 PHF10 PHF11 PHF20L1 PHF6 PHGDH PHKG1 PHLDA2 PHLDB3 PHTF1 PHYHIP PHYKPL PI4K2B PI4KB PICK1 PIGBOS1 PIGF PIGG PIGH PIGK PIGS PIGV PIGX PIK3C2A PILRB PINK1 PITHD1 PITPNB PITPNC1 PKD1 PKD2 PLA2G12A PLAA PLAAT4 PLAGL1 PLAU PLAUR PLCG2 PLCH2 PLD2 PLEC PLEKHH2 PLEKHH3 PLEKHM1 PLEKHS1 PLK2 PLPP1 PLS3 PLTP PLXDC2 PLXNA1 PLXNB1 PM20D2 PML PMM1 PNN PNP PNPO PNRC2 POFUT4 POGK POGLUT1 POGLUT3 POGZ POLB POLDIP3 POLE3 POLE4 POLR1E POLR1G POLR2B POLR2D POLR2F POLR2J POLR3D POLRMT POP4 POP5 POP7 POR POSTN POU3F1 PPFIBP2 PPHLN1 PPIF PPIP5K2 PPM1D PPP1R37 PPP1R3B PPP2R2A PPP2R2D PPP2R3A PPP2R5C PPP3CC PPP4C PPP4R3A PPP4R3B PPP5C PPP6R1 PPRC1 PPT1 PPTC7 PRAF2 PRCP PREP PREPL PRH1 PRKACA PRKAG1 PRKCA PRKCE PRKCI PRKCZ PRKD2 PRKD3 PRKRIP1 PRKX PRMT2 PROM2 PRP4K PRPF19 PRPF3 PRPF8 PRPS2 PRR14 PRR5 PRR7 PRRC2B PRRG2 PRSS23 PRXL2C PSD3 PSD4 PSMA5 PSMB10 PSMB4 PSMB8 PSMC6 PSMD10 PSMD5 PSME3 PSME3IP1 PSMG2 PSPC1 PSTPIP2 PTAFR PTAR1 PTEN PTGS2 PTK2 PTMS PTPN13 PTPN23 PTPN6 PTPRA PTPRG PTPRN2 PTPRZ1 PTRH2 PTS PTTG1 PUM2 PUS1 PUS7L PWP1 PXDC1 PYGL PYROXD2 QKI QNG1 QRICH1 QSOX1 QTRT1 R3HCC1 R3HDM1 R3HDM4 RAB1B RAB2B RAB31 RAB32 RAB3GAP1 RAB40B RAB40C RAB5B RAB5C RAB7B RABEP2 RABEPK RABGAP1 RABGAP1L RABGGTB RABL6 RAC2 RAC3 RAE1 RAI1 RAI14 RANBP17 RANBP2 RANGRF RAP2B RAPGEFL1 RARA RARB RARS1 RASD1 RASEF RASSF1 RASSF3 RASSF5 RASSF6 RASSF8 RBBP4 RBBP5 RBBP8 RBBP9 RBFA RBL2 RBM12 RBM14 RBM18 RBM27 RBM28 RBM38 RBM42 RBMX RBMXL1 RBPJ RC3H2 RCCD1 RCL1 RCOR1 RDH13 REC8 RECQL REEP3 REEP4 RELA RELB RELCH RESF1 RETREG1 REV1 REXO4 RFX2 RFX5 RGS14 RGS16 RGS2 RHBDD2 RHBDD3 RHNO1 RHOD RHOG RHOV RHPN1 RIPK2 RIPK4 RLF RLIM RMDN2 RMND5A RMND5B RMP64 RNASE1 RNASEH1 RNASEK RNASET2 RNF103 RNF111 RNF113A RNF121 RNF139 RNF149 RNF170 RNF180 RNF185 RNF187 RNF207 RNF214 RNF217 RNF26 RNF39 RNF4 RNF40 RNF43 RNF44 RNF5 RNF8 RNMT RNPC3 ROBO1 ROCK2 RORC RPA1 RPA3 RPF2 RPH3AL RPL17 RPL22L1 RPL5 RPL7L1 RPP25L RPP38 RPRD1A RPRD1B RPS10 RPS16 RPS20 RPS26 RPS6KA1 RPS6KA2 RPS6KA3 RPS6KB2 RRAD RRAGB RRM1 RRP1B RSL24D1 RSPRY1 RSRC1 RTCA RTL8B RTN2 RUNDC1 RUNX2 RUSC1 RWDD4 RYBP RYK S100A13 S100A4 S100A9 SAAL1 SACK1B SACM1L SAE1 SART1 SART3 SATB1 SAYSD1 SCAMP1 SCAP SCAPER SCARA3 SCD5 SCFD1 SCGB1A1 SCGB3A1 SCGB3A2 SCO1 SCRIB SCYL1 SDC2 SDCBP2 SDCCAG8 SDK2 SDR39U1 SEC11C SEC23IP SEC24C SEC24D SEH1L SEL1L SELENOF SEMA3A SEMA4A SEMA4B SEMA4C SENP7 SERPINA1 SERPINB1 SERPINB3 SERPINB4 SERPINB8 SERPINE2 SERPINF2 SERPINH1 SERTAD2 SERTAD4 SESN2 SETBP1 SETD2 SETD4 SETD6 SETD7 SETX SF1 SF3B1 SFI1 SFN SFT2D2 SFTA2 SFTPA2 SFTPB SFTPC SGK1 SGSM2 SGTA SH2B1 SH3BGRL SH3BP1 SH3BP2 SH3D19 SH3PXD2A SH3YL1 SHB SHISA4 SHMT1 SHPRH SHTN1 SIDT2 SIGMAR1 SIK2 SIL1 SIN3A SIPA1 SIRT1 SIRT5 SKA2 SKI SKIC3 SLC12A6 SLC16A1 SLC16A3 SLC16A5 SLC16A7 SLC17A5 SLC18B1 SLC19A2 SLC20A1 SLC20A2 SLC22A17 SLC25A1 SLC25A13 SLC25A23 SLC25A25 SLC25A28 SLC25A32 SLC25A33 SLC25A38 SLC25A46 SLC26A11 SLC2A3 SLC2A8 SLC2A9 SLC30A7 SLC34A2 SLC35A1 SLC35A2 SLC35A4 SLC35A5 SLC35D2 SLC35E3 SLC35H1 SLC36A4 SLC38A1 SLC38A10 SLC38A5 SLC39A10 SLC39A11 SLC39A13 SLC39A3 SLC39A6 SLC39A7 SLC43A3 SLC49A4 SLC4A2 SLC4A4 SLC66A2 SLC66A3 SLC6A6 SLC8B1 SLC9A1 SLC9A3 SLC9D1 SLFN5 SLK SMAD4 SMAD7 SMARCA2 SMARCAD1 SMARCB1 SMARCD3 SMARCE1 SMCHD1 SMCO4 SMDT1 SMG7 SMG9 SMIM12 SMIM22 SMIM26 SMIM29 SMPD1 SMPD4 SMTN SMURF1 SNAPC2 SNAPC3 SNCA SNRNP25 SNRNP48 SNRPA1 SNX12 SNX13 SNX16 SNX18 SNX24 SNX33 SNX9 SOAT1 SOBP SOCS1 SOCS2 SOCS4 SOCS6 SOCS7 SOD2 SORD SOSTDC1 SOX4 SP110 SP3 SPAG16 SPAST SPATA20 SPATC1L SPCS2 SPDEF SPEN SPG21 SPINK5 SPMIP6 SPOCK3 SPP1 SPTY2D1 SRC SREK1IP1 SRF SRFBP1 SRGAP3 SRP19 SRPRA SRPX2 SRSF6 SSBP3 SSRP1 ST3GAL5 ST6GALNAC1 ST6GALNAC4 STARD7 STAT2 STAU2 STEAP2 STEAP3 STEAP4 STING1 STIP1 STK11 STK26 STK39 STK4 STOML2 STON2 STOX2 STRN4 STT3B STX18 STX3 STX6 STXBP2 STXBP3 STXBP6 STYX SUGCT SUGP2 SUGT1 SULF2 SUPT6H SUPT7L SUSD4 SVBP SYAP1 SYBU SYNC SYNE1 SYNE2 SYNGR1 SYNGR2 SYPL1 TACC2 TACO1 TACSTD2 TAF10 TAF12 TAF13 TAF1C TAF1D TAF6 TAF9 TAGLN TANC1 TAOK1 TAP2 TASOR TAX1BP1 TBC1D1 TBC1D14 TBC1D20 TBC1D25 TBC1D7 TBCC TBK1 TC2N TCAIM TCEA2 TCEA3 TCEAL3 TCERG1 TCF20 TCF25 TCF7L2 TCIM TCIRG1 TCN2 TDG TEAD4 TELO2 TERF1 TES TET2 TEX264 TEX9 TFAP2C TFE3 TFEB TFF3 TGFA TGFB1 TGM2 TGS1 THADA THAP12 THAP2 THAP3 THAP6 THAP7 THBS1 THEM4 THUMPD1 THYN1 TIAL1 TICAM1 TIMM17A TIMM22 TIMM23 TIMM44 TIMP1 TIMP3 TINAGL1 TIPIN TJP3 TKFC TLCD2 TM2D2 TM7SF2 TM9SF2 TM9SF4 TMBIM4 TMC4 TMC5 TMEM106C TMEM126A TMEM127 TMEM128 TMEM129 TMEM138 TMEM14A TMEM150A TMEM150C TMEM167B TMEM175 TMEM181 TMEM185A TMEM191B TMEM192 TMEM220 TMEM243 TMEM248 TMEM25 TMEM33 TMEM41B TMEM42 TMEM51 TMEM54 TMEM80 TMEM9B TMPO TMPRSS2 TMPRSS4 TMT1A TNC TNFAIP3 TNFAIP8 TNFRSF10A TNFRSF12A TNFRSF18 TNFRSF21 TNFSF12 TNKS2 TNPO2 TNPO3 TNRC6C TNS1 TNS2 TNS3 TNS4 TOM1L1 TOMM34 TOMM5 TOP1 TOP2B TOR3A TP53 TP53BP2 TP53I3 TP53INP2 TP63 TPGS1 TPM1 TPM2 TPR TPRG1 TPST1 TPT1 TRABD TRAF3 TRAF3IP2 TRAP1 TRAPPC12 TRAPPC6A TRAPPC8 TRIM2 TRIM22 TRIM28 TRIM33 TRIM69 TRIP4 TRIR TRMT1 TRMT10C TRMT6 TRMT9B TRNT1 TRPC4AP TRPC6 TRPM4 TRRAP TSEN34 TSEN54 TSGA10 TSLIG2 TSLIG3B TSN TSNAX TSPAN12 TSPAN15 TSPAN31 TSPAN6 TSPAN8 TSPAN9 TSPYL1 TSPYL2 TSR2 TTC3 TTC5 TTF1 TUBA1C TUBB2A TUBD1 TUBE1 TUBG1 TUBGCP4 TUSC1 TVP23B TWF1 TWF2 TXLNA TXNDC12 TXNDC15 TXNDC9 TXNIP TXNL4A TXNL4B TXNRD2 TYROBP TYW1 U2AF1L4 U2SURP UBA1 UBA3 UBAC1 UBALD1 UBALD2 UBE2A UBE2B UBE2E1 UBE2G2 UBE2J2 UBE2Q1 UBE2R2 UBE2Z UBE3B UBE4A UBFD1 UBIAD1 UBLCP1 UBN2 UBP1 UBQLN4 UBR3 UBR5 UBTD2 UBTF UBXN2A UBXN2B UCHL5 UCK1 UHMK1 UMAD1 UNC5B UNC93B1 UNK UPF1 UPF3A UPP1 UQCC2 UQCRHL USB1 USP24 USP31 USP37 USP40 USP42 USP47 USP53 USP54 UTP14A UTP18 UTP23 UTP6 UTRN VAMP4 VAMP7 VAT1 VAV2 VAV3 VCAN VEGFB VHL VILL VIRMA VKORC1L1 VMA22 VOPP1 VPS13A VPS13C VPS13D VPS16 VPS25 VPS26A VPS37A VPS41 VPS72 VSIR WARS1 WASHC2A WASL WDFY3 WDR12 WDR20 WDR36 WDR5 WDR59 WDR91 WHAMM WHR1 WNT10A WNT7B WRAP73 WSB1 WWC2 WWOX XAB2 XBP1 XPA XPO7 XPR1 XRCC1 XRN1 XRRA1 XYLT2 YAF2 YARS1 YARS2 YBEY YIF1B YIPF1 YKT6 YLPM1 YPEL2 YPEL3 YTHDF2 ZBTB16 ZBTB2 ZBTB21 ZBTB22 ZBTB35 ZBTB48 ZBTB7A ZBTB7B ZC3H7A ZC3H7B ZC3HAV1 ZCCHC17 ZCCHC8 ZCCHC9 ZDHHC13 ZDHHC17 ZDHHC2 ZDHHC20 ZDHHC21 ZDHHC24 ZDHHC3 ZFAND2A ZFAND2B ZFAND6 ZFP36L1 ZFP62 ZFP90 ZFP91 ZFTRAF1 ZG16B ZKSCAN1 ZMAT1 ZMAT5 ZMYM2 ZMYM5 ZNF12 ZNF185 ZNF219 ZNF226 ZNF254 ZNF26 ZNF268 ZNF274 ZNF280D ZNF281 ZNF326 ZNF331 ZNF358 ZNF362 ZNF394 ZNF414 ZNF428 ZNF429 ZNF440 ZNF451 ZNF493 ZNF561 ZNF567 ZNF576 ZNF581 ZNF605 ZNF608 ZNF626 ZNF638 ZNF641 ZNF655 ZNF680 ZNF692 ZNF703 ZNF721 ZNF750 ZNF75A ZNF76 ZNF771 ZNF827 ZNF90 ZNF91 ZNRF1 ZNRF3 ZRANB2 ZSCAN18 ZSWIM8 ZYG11B ZYX

Column: Table_1.xlsx-Club_IPFvSSC-Unnamed_0
Caption: Click here for additional data file
Genes (1700): AADAC AARD AASDHPPT AATF ABCA3 ABCA5 ABCC6 ABCE1 ABCF1 ABHD14A ABHD17C ABHD2 ABLIM1 ABR ACAA2 ACAD8 ACAP2 ACAT1 ACOT8 ACP2 ACP5 ACSL5 ACSS1 ACTR2 ADAM10 ADD3 ADGRA3 ADGRE5 ADGRF1 ADGRG6 ADNP ADPRS ADSS2 AFMID AGFG1 AGO2 AGO3 AGPAT1 AGTRAP AHCY AHI1 AHR AK6 AKAP10 AKAP8 AKIRIN1 AKIRIN2 AKR1B1 AKR1C3 ALAS1 ALDH16A1 ALDH1A3 ALDH3A1 ALDH3A2 ALG14 ALG2 ALKBH2 ALPL ALS2CL AMZ2 ANAPC10 ANKFY1 ANKH ANKLE2 ANKRD28 ANKRD36C ANKRD39 ANOS1 ANTKMT ANXA3 AP1G1 AP2A1 AP2A2 AP3B1 APOC1 APPBP2 APTX AQP1 AQR ARAP2 ARF5 ARFGAP3 ARFGEF3 ARFIP1 ARFRP1 ARGLU1 ARHGAP24 ARHGAP32 ARHGEF17 ARHGEF35 ARHGEF5 ARID2 ARL4C ARL5B ARMC10 ARNT ARRB2 ARRDC2 ARSA ARV1 ASB8 ASCC2 ASF1A ASL ASNSD1 ASPH ASXL2 ATF1 ATF3 ATG3 ATG4D ATL2 ATP11B ATP1A1 ATP2A2 ATP2B1 ATP2B4 ATP6V0E2 ATP6V1D ATP8B1 AVL9 B3GNT2 B3GNT7 B4GALT1 B4GALT5 B9D1 BABAM2 BACE2 BACH1 BAG5 BAIAP2L1 BANF1 BARD1 BBIP1 BCAM BCAP29 BCAR1 BCL2L12 BCL3 BCL9L BCR BET1 BEX2 BFAR BICD2 BIRC2 BIRC3 BIRC6 BLCAP BLOC1S2 BLTP1 BMAL1 BMP4 BMPR2 BNIP2 BORCS8 BPIFB1 BRI3 BRIX1 BRWD1 BST2 BTBD9 BTG2 BZW1 C11orf71 C12orf75 C16orf89 C1GALT1 C1R C1S C1orf198 C1orf21 C1orf210 C1orf52 C1orf53 C1orf56 C2 C3 C4BPA C5orf15 C9orf152 CAAP1 CACFD1 CACHD1 CACNA2D2 CALCOCO2 CALD1 CAMK2G CAMSAP2 CAMSAP3 CANT1 CAPN12 CAPN13 CAPN7 CAPS CARD19 CARS1 CASP3 CASZ1 CBFB CBLB CBX6 CCDC14 CCDC43 CCDC47 CCDC57 CCDC80 CCDC82 CCDC85B CCL18 CCL2 CCL20 CCN1 CCN2 CCNC CCND3 CCNL1 CCNT2 CCP110 CCPG1 CCT6A CD164 CD24 CD46 CD55 CD83 CD9 CDC123 CDC42 CDC42EP3 CDC42SE2 CDC50B CDH1 CDH26 CDK16 CDK6 CDK7 CDKL5 CDKN2AIP CDS1 CEBPG CEBPZ CEBPZOS CENPB CEP290 CEP350 CERK CERS6 CERT1 CFAP36 CFAP97 CFD CFH CFTR CHD9 CHERP CHI3L2 CHKA CHL1 CHMP1B CHRAC1 CHST15 CHURC1 CIAO1 CILK1 CIMAP3 CIMIP1 CIRSR CISH CIT CKB CKS1B CLCN3 CLDN4 CLDND1 CLIC5 CLK4 CLPX CLU CMBL CMTR2 CNFN CNKSR3 CNN3 CNOT6 CNP CNTROB COBL COL8A1 COMMD9 COMTD1 COPG1 COPS4 COQ10B CORO1B CORO1C COX11 COXFA4L3 CPAMD8 CPD CPEB4 CPM CPNE1 CPSF1 CRACR2B CRCP CREB3 CREB3L1 CREB3L2 CREBBP CREBRF CREM CRIM1 CRIP1 CRIP2 CRKL CRTAC1 CRY2 CRYZL1 CSKMT CSNK1A1 CSNK1D CSNK1E CSNK1G3 CSRNP1 CSTF3 CTDSP1 CTDSPL2 CTNNB1 CTSE CTSO CTSZ CUL1 CUL4A CWC22 CWF19L2 CXCL1 CXCL2 CXCL3 CXCL6 CXCL8 CYB5D2 CYBC1 CYCS CYP1B1 CYP2F1 CYP2J2 CYP4B1 DCAF12 DCAF13 DCTN4 DCTN6 DCXR DDAH1 DDAH2 DDOST DDRGK1 DDX21 DDX24 DDX39B DDX3X DDX5 DDX50 DDX54 DEGS1 DEGS2 DELE1 DENND3 DESI1 DESI2 DGCR6L DGKD DGKH DGLUCY DHCR24 DHCR7 DHRS7B DHRSX DHX15 DHX32 DHX36 DIAPH1 DICER1 DIMT1 DIPK2A DIS3L2 DLG1 DMD DNAH5 DNAJA2 DNAJB2 DNAJB4 DNAJB6 DNAJC17 DNAJC3 DNAJC5 DNM1L DNTTIP2 DOCK5 DOCK7 DOCK9 DR1 DRAM2 DTD1 DTNB DTNBP1 DTX2 DUOX1 DUSP10 DUSP14 DUSP2 DUSP4 DYNC1I2 DYNC2I1 DYNC2LI1 DYNLL2 DYNLRB1 DYRK1A EAPP ECE1 EDEM3 EDN1 EGR1 EHBP1L1 EHD4 EIF2A EIF2AK1 EIF2B1 EIF4G3 ELF1 ELF5 ELK3 ELK4 ELP5 EMB EML2 EML4 EMP1 ENDOD1 ENDOG ENDOV ENPP4 ENPP5 ENTREP1 EP300 EPB41L4A EPDR1 EPHA2 EPS8L1 EREG ERG28 ERGIC1 ERLIN2 ERN2 ERP27 ESCO1 ESRP2 ESYT3 ETF1 ETHE1 ETS2 ETV1 ETV3 EVA1C EVI5 EVPL EXOC3 EXOC5 EXOSC3 EXOSC4 EXOSC5 EXPH5 EYA2 EZR F11R FAAH FABP5 FADS3 FAF1 FAHD2A FAM107B FAM110A FAM114A1 FAM120A FAM168B FAM184A FAM217B FAM229B FAM241B FAM91A1 FASN FAT1 FBRS FBXL5 FBXO2 FBXO21 FBXO3 FCER1G FCGR2A FDXR FGFBP1 FHIP1B FIP1L1 FKBP3 FKBP5 FLCN FOXC1 FOXK1 FOXK2 FOXQ1 FRA10AC1 FRY FSTL1 FTO FURIN FZD3 FZD5 FZD6 G3BP2 GAA GABARAPL1 GADD45A GALNT12 GALNT18 GALNT2 GALNT7 GAMT GAN GAR1 GAREM1 GATAD2A GATAD2B GBA2 GBF1 GBP1 GBP3 GCA GEM GEMIN8 GGA1 GGPS1 GGT5 GIGYF1 GKN2 GLIPR2 GLIS2 GLIS3 GLMP GLRX2 GLUD1 GNAI1 GNL3 GNPAT GNPTG GNS GOLGA2 GOLGA6L10 GOLM1 GON4L GPATCH2 GPATCH2L GPATCH4 GPATCH8 GPBP1 GPBP1L1 GPC1 GPCPD1 GPD2 GPM6B GPRC5A GPRC5C GPSM2 GPX3 GRAMD2B GSKIP GSR GSTA1 GSTM3 GSTZ1 GTF2F1 GTF2F2 GTF2H1 GTF3C2 GTPBP4 GULP1 H1-10 H2AC25 H4C3 HACD2 HACD4 HACL1 HACL2 HAT1 HBB HBS1L HDGFL2 HDIP1 HECA HECTD1 HERC1 HERPUD2 HES1 HEXB HEXD HGS HIBADH HIF1A HIGD1A HIPK1 HIVEP2 HLA-DOA HLA-DPA1 HLA-DPB1 HLA-DQA1 HLA-DQB1 HLA-DRB5 HLA-F HMBOX1 HMCN1 HMGB2 HMOX2 HNRNPA1L3 HNRNPDL HNRNPF HNRNPH1 HNRNPM HNRNPU HOMER2 HOOK1 HOPX HP1BP3 HPCAL1 HPRT1 HRH1 HS3ST1 HS6ST1 HSD17B11 HSD17B13 HSPA1A HSPA4 HYOU1 IARS2 ICE2 IDS IER2 IER3 IFI27 IFI27L1 IFI27L2 IFNAR1 IFNGR1 IFNGR2 IFRD2 IFT172 IFT43 IFT81 IGF1R IGF2R IGFBP2 IGFBP6 IKBIP IKZF2 IL1R1 IL32 IL4R IL6ST ILKAP IMPDH1 INAFM1 INAVA ING1 ING3 ING4 INO80 INO80C INPP1 INPP5B INPP5D INSR INTS10 IP6K2 IRAK1 IRF1 IRF2BPL IRX3 ISG20 ISG20L2 ISYNA1 ITGA10 ITGA9 ITGB1 ITGB1BP1 ITGB3BP ITGB5 IVNS1ABP IWS1 JAG1 JDP2 JKAMP JMJD1C JOSD2 KANK1 KAT2A KATNBL1 KBTBD2 KCMF1 KCNJ15 KCNK1 KCTD1 KDM6B KDM7A KIAA0232 KIAA1143 KIAA1217 KIAA1328 KIAA2013 KIF13B KIF1B KIF2A KIF3B KIF9 KIFC3 KLF10 KLF3 KLF4 KLF5 KLHDC10 KLHL9 KMT2B KMT2E KMT5A KMT5B KPNA1 KPNA2 KPNA3 KRCC1 KRT15 KRT17 KRT4 KSR1 KYAT3 LAMB3 LAMC1 LAMP3 LAPTM4B LARP1B LARP4 LARS1 LBH LCOR LDLR LEMD3 LGALS1 LGALSL LIMS1 LIPA LLPH LMCD1 LMNA LMO7 LONP1 LONP2 LPAR1 LPCAT1 LPCAT3 LPIN1 LRATD2 LRCH3 LRIG1 LRP11 LRP6 LRRC4 LRRC42 LRRK2 LSM14A LTBP3 LTBP4 LTC4S LURAP1L LY6D LYN LYPLA2 LYSET LYSMD3 LYZ LZTS2 MAB21L4 MACC1 MACROD1 MAFB MAFF MAGOHB MAIP1 MALT1 MAN1A1 MAN1B1 MAOA MAP1LC3A MAP3K2 MAP3K8 MAP3K9 MAP4 MAP4K5 MAP7 MAPK1IP1L MAPK6 MAPK9 MAPKAPK5 MARCKS MARCKSL1 MARVELD2 MARVELD3 MAT2A MBOAT2 MBP MCTP2 MCU MCUR1 MDH2 MDM2 ME1 MED13 MED13L MED24 MED6 MEPCE MET METRNL METTL15 MFGE8 MFN1 MGAT1 MGAT4B MGLL MGME1 MGRN1 MIB1 MIB2 MICALL2 MICU2 MIDN MIF MIF4GD MINDY2 MKLN1 MMP15 MMP28 MMP7 MOAP1 MOB1A MON1B MON2 MPLKIP MPZL2 MPZL3 MR1 MRC2 MRPL15 MRPL18 MRPL23 MRPL24 MRPL44 MRPL49 MRPS12 MRPS5 MSL1 MSRB1 MT-ND3 MT-ND4L MT-ND6 MT1E MT1F MT1M MTAP MTCH1 MTERF4 MTFR1L MTHFD2L MTHFR MTIF2 MTMR12 MTMR4 MUC21 MUC4 MUC5B MVD MX1 MX2 MYADM MYO10 MYO1B MYO1C MYO9A N4BP2L2 NAA25 NAA60 NAB1 NABP1 NACA2 NAPG NAPSA NAV2 NAXE NBEAL1 NBEAL2 NCKAP5 NCOA2 NCOA4 NCOA6 NCOA7 NCSTN NDFIP2 NDNF NDST1 NDUFA6 NDUFA7 NDUFS1 NDUFS2 NECAP2 NEDD9 NEIL1 NEK6 NELFA NELFB NF1 NF2 NFATC2IP NFE2L2 NFKB2 NFYB NHERF1 NHERF2 NHLRC3 NHSL1 NINJ2 NIPA2 NIT2 NKAPD1 NME1 NMRAL1 NNMT NOA1 NOL3 NOP16 NOP58 NOPCHAP1 NOTCH2 NPC1 NPC2 NQO2 NR1D1 NR1D2 NR2F2 NR3C1 NR4A2 NR4A3 NRDC NRGN NRIP1 NRP2 NSD1 NT5C3A NTAQ1 NTM NUAK2 NUCB2 NUDT15 NUDT16 NUP160 NUP50 NUP98 NUS1 OAT OBSL1 ODF2L ODR4 OFD1 OPA1 ORAI3 OSBPL2 OSGIN2 OTUD4 OTULINL OXA1L OXLD1 P4HTM PAFAH1B1 PAICS PAK1 PALS1 PAN3 PAPSS2 PARD3 PARL PARN PATZ1 PAWR PAXBP1 PBX1 PCF11 PCGF3 PCID2 PCIF1 PCNA PCP4 PDCD4 PDE12 PDE4D PDE4DIP PDE7A PDHB PDK2 PDK4 PDP1 PDZD11 PDZD2 PDZD8 PEG10 PELI1 PER2 PES1 PEX11B PEX13 PFN2 PGC PGD PGGHG PGM3 PGP PHC3 PHF1 PHF12 PHF20L1 PHF3 PHF5A PHLDA1 PHLDA3 PHRF1 PHYH PIBF1 PID1 PIGBOS1 PIGR PIH1D1 PILRB PIM3 PIP4P1 PIP5K1A PITRM1 PKN2 PLAC8 PLAGL1 PLAUR PLCG2 PLEC PLEKHA4 PLEKHG2 PLEKHH2 PLEKHS1 PLLP PLOD2 PLPP3 PLS1 PLSCR1 PLXNB1 PLXND1 PMAIP1 PMPCA PNISR POGK POGZ POLK POLR1F POLR3E POM121C PON3 POP7 POR PPA2 PPFIA1 PPIL4 PPM1B PPM1K PPM1N PPP1R11 PPP1R13B PPP1R15A PPP1R15B PPP1R16A PPP1R3B PPP2R5C PPP4R1 PPP4R3A PPP4R3B PPP5C PPRC1 PPTC7 PRAF2 PRCC PRCP PREB PRELID3B PRKAA2 PRKCI PRKCZ PRKD2 PRKD3 PRKDC PRP4K PRPF18 PRPF6 PRPF8 PRR15L PRRG2 PRSS22 PRXL2B PRXL2C PSD3 PSMA5 PSMC4 PSMG4 PSPC1 PTGES2 PTGFRN PTGS2 PTK2 PTP4A1 PTPN11 PTPN14 PTPN18 PTPN3 PTPRG PTPRU PTS PURB PWWP2B PXMP4 PYGB R3HCC1 R3HDM2 R3HDM4 RAB10 RAB18 RAB22A RAB27A RAB27B RAB31 RAB32 RAB40B RAB40C RAB5A RAB5IF RAB7B RAB9A RAE1 RALGDS RAMP1 RANBP17 RANBP2 RANGRF RAP1B RAP2B RARRES2 RASA2 RASEF RASSF5 RB1CC1 RBBP9 RBIS RBM12 RBM15B RBM22 RBM27 RBM38 RBM4 RBM47 RBM5 RBM6 RBMS3 RCHY1 RCOR1 RCOR3 RDH10 RDH13 RDH14 REEP3 REEP6 REL RELB REPS2 REST REV1 RFK RFTN1 RFX2 RFX5 RGMA RGS10 RGS2 RGS3 RHBDF1 RHNO1 RHOT1 RHOU RIC3 RIDA RIMS1 RMDN1 RMDN3 RND1 RNF103 RNF126 RNF138 RNF139 RNF141 RNF19A RNF213 RO60 ROCK2 RORC RP1 RP9 RPA2 RPL17 RPL37 RPL37A RPL5 RPP25L RPRD1B RPS10 RPS11 RPS20 RPS26 RPS4Y1 RPS6KA3 RRAS RREB1 RRM2B RRP1 RRS1 RSBN1 RSL24D1 RTCB RTN4 RUNX1 RWDD4 RYK S100A13 SACK1A SACK1H SAMD4B SAMD8 SARAF SAT1 SATB1 SAV1 SBNO1 SBNO2 SCAMP1 SCD SCEL SCFD1 SCGB1A1 SCGB3A2 SCNM1 SCRN1 SCRN2 SCYL2 SDHAF1 SDHAF2 SEC11C SEC22C SEC23B SEC24B SEC62 SEL1L SELENON SEMA4A SEMA4B SENP6 SERGEF SERPINA1 SERPIND1 SERPINF1 SERPINF2 SERPINH1 SERPINI1 SERTAD2 SERTAD4 SESN2 SESN3 SETD2 SETD3 SETX SF1 SF3B1 SFN SFPQ SFTPA1 SFTPA2 SFTPD SFXN4 SGMS2 SGPL1 SH2D3A SH3BP4 SH3BP5 SH3D19 SH3RF1 SHFL SHKBP1 SIAH1 SIGIRR SIGMAR1 SIK2 SIN3A SINHCAF SIPA1 SIRT2 SKI SKIC3 SKIL SLAIN2 SLC12A2 SLC12A9 SLC16A11 SLC16A3 SLC16A7 SLC19A2 SLC20A1 SLC22A23 SLC25A11 SLC25A29 SLC25A37 SLC25A39 SLC30A5 SLC30A7 SLC34A2 SLC35A2 SLC35A3 SLC35B2 SLC35B3 SLC35F5 SLC36A4 SLC37A1 SLC39A6 SLC39A8 SLC43A2 SLC4A5 SLC4A7 SLC60A1 SLC6A6 SLFN5 SLK SLMAP SMAD7 SMAGP SMARCA4 SMARCA5 SMC1A SMC3 SMC6 SMCHD1 SMG1 SMIM10L1 SMIM12 SMIM22 SMIM29 SMIM31 SMPDL3B SMURF1 SMYD3 SMYD4 SNAP23 SNRNP40 SNRPA1 SNW1 SOCS1 SOD2 SOD3 SORBS2 SORD SORL1 SORT1 SOS1 SOS2 SP1 SP110 SPART SPATC1L SPATS2 SPDEF SPG11 SPIN1 SPINK5 SPMIP6 SPNS1 SPNS2 SPRED1 SPRY1 SPRYD7 SPSB1 SQOR SRD5A3 SRGN SRP54 SRSF1 SRSF10 SRSF3 SRSF6 SSBP4 SSH1 SSR4 ST14 ST3GAL1 ST3GAL5 ST6GAL1 ST8SIA4 STAG2 STAP2 STEAP4 STIP1 STK16 STK17A STK24 STK25 STX8 SUGP2 SUPT16H SUPT20H SVIL SWAP70 SYBU SYNGR1 SYT8 TACSTD2 TAF6 TAF8 TANC2 TAPBPL TARDBP TAX1BP1 TBC1D14 TBC1D2 TBC1D20 TBC1D23 TBC1D24 TBK1 TBL1XR1 TC2N TCF7L1 TDRP TEAD1 TEAD3 TENT2 TENT5B TFAP2A TFCP2L1 TFEB TFPI TFRC TGFBR2 TGIF1 TGIF2 THADA THAP7 THBS1 THRA THRAP3 TIA1 TIMM10B TIMM50 TIPARP TIPIN TJP1 TLCD2 TLE3 TLE4 TLNRD1 TLR5 TM2D1 TM2D2 TM4SF1 TM9SF2 TM9SF3 TMA16 TMBIM4 TMC5 TMC6 TMCC1 TMEM101 TMEM106B TMEM106C TMEM115 TMEM120B TMEM123 TMEM126B TMEM127 TMEM128 TMEM14A TMEM163 TMEM165 TMEM167A TMEM176A TMEM176B TMEM184B TMEM263 TMEM33 TMEM59L TMEM60 TMEM68 TMEM80 TMEM97 TMF1 TMOD3 TMTC2 TMUB1 TMUB2 TMX1 TNFAIP1 TNFAIP2 TNFRSF12A TNFRSF1A TNFRSF21 TNKS2 TNS2 TOB2 TOMM5 TOP1MT TOP2B TOPORS TOR1A TOR1AIP1 TOR1AIP2 TP53BP1 TP53BP2 TP53INP1 TPBG TPD52L1 TPM1 TPM2 TPP1 TPP2 TPST2 TPT1 TRADD TRAF3IP2 TRAP1 TRAPPC12 TRAPPC2B TRIM13 TRIM2 TRIM38 TRIM47 TRIM56 TRIP12 TRMT10C TSC22D4 TSEN15 TSLIG2 TSPAN12 TSPAN15 TSPAN4 TSPAN5 TSPAN6 TSPAN8 TSPYL1 TSPYL2 TSSC4 TTC39B TUBA1B TUBD1 TULP4 TUT4 TUT7 TXLNA TXNDC11 TXNIP TXNL4A TXNRD2 TYMS UBE2V2 UBE2W UBE2Z UBE3B UBE3C UBE4A UBFD1 UBQLN1 UBR1 UBR2 UBR5 UCP2 UFM1 UGCG UGDH UNK UQCC4 UQCC5 USP12 USP14 USP15 USP33 USP40 USP47 USP6NL UTP11 UTP18 UVRAG UVSSA VBP1 VEZF1 VMP1 VOPP1 VPS13A VPS13C VPS13D VPS25 VPS26A VPS29 VPS37B VPS41 VPS53 WAPL WARS1 WASHC2A WBP11 WBP1L WDFY2 WDR18 WDR43 WDR45B WDR46 WDR73 WDR81 WEE1 WFDC2 WIPI1 WNT5A WNT7B WTAP WWC1 WWP1 WWP2 XAB2 XAGE2 XRN1 XTBD1 YBEY YES1 YIPF2 YPEL3 YTHDC1 YWHAG ZBED5 ZBTB11 ZBTB21 ZBTB7B ZC2HC1A ZC3H7A ZCCHC17 ZCCHC7 ZDHHC21 ZDHHC5 ZDHHC6 ZFAND2B ZFAND3 ZFP36L1 ZFP91 ZFTRAF1 ZFX ZMAT5 ZMYM5 ZNF121 ZNF146 ZNF217 ZNF219 ZNF226 ZNF302 ZNF322 ZNF33A ZNF394 ZNF395 ZNF462 ZNF518A ZNF561 ZNF652 ZNF664 ZNF672 ZNF704 ZNF721 ZNF770 ZNF83 ZNF830 ZNF90 ZNF91 ZNG1A ZSCAN18 ZYG11B ZYX
